Paper: PMC10352135 (part 1 of 3)
Source: Rummagene, which extracts columns of genes from supplementary tables. Genes are given as human symbols even where the study used another organism, and not in the table's order.

Column: 41594_2023_1016_MOESM1_ESM.pdf-8-B-ACTIN
Caption: We aimed to investigate the role of MSL-mediated H4K**1**  Supplementary Fig. 1 and Tables 1–5
Genes (14): GATAD1, COMMD10, PLGRKT, TANC2, STX7, RLN2, MSL3, GAB1, ENPP1, USP38, CYB561, PEX1, MOXD1, SMARCA5

Column: 41594_2023_1016_MOESM1_ESM.pdf-9-putativetarget_gene
Caption: We aimed to investigate the role of MSL-mediated H4K**1**  Supplementary Fig. 1 and Tables 1–5
Genes (6): COMMD10, NUS1, MOXD1, RLN2, TANC2, USP38

Column: 41594_2023_1016_MOESM4_ESM.xlsx-Sheet_1_-_line116PosDistalGenes-LINE1_H416ac_DistalGenesHg38
Genes (17): KCNK2, ZMAT3, CEP83, AP3S1, DTL, MCTP1, MOXD1, GPHN, TXNDC16, RIOK2, GRID2, KCNIP4, ANKS1B, NNT, GLMN, MIPOL1, CFHR2

Column: 41594_2023_1016_MOESM4_ESM.xlsx-Sheet_1_-_line116PosDistalGenes-LINE1_H3K27ac_DistalGenesHg38; 41594_2023_1016_MOESM4_ESM.xlsx-Sheet_1_-_line116PosDistalGenes-LINE1_H3K122ac_DistalGenesHg38
Genes (26): BMPER, GFM1, SLC30A10, DCDC1, TUSC3, ZNRF2, SMIM8, ASTN2, DOCK3, RDX, GRID2, LXN, SPATA6L, TAFA2, FDFT1, BRINP1, CCDC66, CCDC192, SUPT3H, ANKS1B, DLG2, RASAL2, ITGBL1, GALNT14, GJB7, GULP1

Column: 41594_2023_1016_MOESM4_ESM.xlsx-Sheet_1_-_line116PosDistalGenes-LTRs_H416ac_DistalGenesHg38
Genes (289): HDAC9, LDAF1, CEP135, AFG2A, LTV1, GOLGA5, FGD4, MARCHF6, KLF8, KDM4E, ASTN2, ZNF431, PDSS2, SSR1, ERVH48-1, ANKRD18A, NUS1, SPANXN2, ME3, CFAP92, RGS22, IKBKB, PPIP5K2, EDARADD, ACOX3, SPZ1, EHD4, BLMH, PRDM8, MFSD1, STK11IP, BCL2L14, SLC30A8, PLSCR4, CCDC88C, CLDN11, ZC2HC1B, ZNF561, ROBO2, GHR, MRPS28, KATNBL1, TRIM61, TPD52L1, TBC1D5, ZFAND2B, PGD, ADAM19, LRRC4C, GARNL3, FBLN1, CADPS2, PRDM5, C6orf58, POT1, DCC, CEP85L, SLC37A2, LMNTD1, CBS, UGT8, AK5, NKAIN2, DLG2, RPS6KA2, BFSP2, PGPEP1L, ANKS1B, GIT2, ATPSCKMT, MAP4K3, TNIP1, RB1, ANO3, SLC22A25, LDLRAD4, EYS, FNDC9, ZNF74, DENND2A, RGMA, ATP6V1H, KANSL1L, FAM120C, EIF2S3, NREP, SENP7, IRGM, SP4, MOK, SDC2, SYTL2, DMRTA1, FRRS1, RIN3, PRPF39, CYFIP2, CFI, PDE10A, CA13, MICAL3, ZNF605, COL22A1, CAPS2, ZDHHC11B, SCGB2B2, SRGAP2B, SLC36A2, STK3, GRIK2, MAPK10, LOC102724594, CPNE8, CCDC149, WDR49, U2AF1, LIPA, DAPK2, AADAC, ATG5, CCDC7, SPANXN4, SPTBN2, TTC7A, SUMF1, WASHC2C, ETV7, LGSN, SLC35A1, CCDC15, DCBLD1, PLSCR2, PPP1R3A, XKR9, FDX1, FMN1, GCNT2, SCRN1, AKR1B15, TPRG1, AGPS, UFL1, PTK2, MEI4, CFAP44, AMBP, RHEX, ELP3, ACOT2, C10orf67, PTGER3, SLC22A14, VIPR2, SRGAP2C, SCCPDH, C12orf56, C2orf42, DAPL1, CD48, VPS8, GMPR, TFPI, GTF3C5, UGT3A1, IGF1R, RAB40B, LOC102724652, DHX37, SLC22A10, ANKRD42, CERS3, CACNA1A, TMEM108, PPT1, MAGI2, DNAI7, DISC1, PLA2G4A, SORD, ADIPOR2, ZDHHC11, KIF27, HEBP2, WASHC2A, CES3, HPR, IFT74, NTN4, CHRNB3, E2F6, CNST, AOPEP, NHSL1, ATF7IP, GBP5, GAK, TSPAN7, WWC1, PLEKHA6, KHDC1, COL24A1, TRIM5, FCHSD2, TXNL4B, SPANXN3, ANKRD44, WWTR1, ZNF185, HPS5, COL5A1, LRRC7, PSMD1, APIP, RNF141, SYNJ2BP-COX16, ASZ1, UGT2B7, RASGEF1B, LRRN1, WNT16, GNAI1, PDE4B, LRP5, TTC28, PDSS1, ARHGAP10, DTWD2, SLCO1B3, CTNNA2, UBAC2, C21orf140, RABGAP1L, AAK1, FAF1, JMY, SYNJ2BP, ZNF496, ZBED5, PCSK5, DNAH3, CAST, CRYAA, FAM174B, CACUL1, C1QTNF3, GLMN, PTPRN2, CRB1, PIK3C2G, ABCA12, TSC22D1, KAZN, PARP4, GMDS, MTUS2, GGA3, TCHP, PRB2, ZBTB7C, ACSBG1, THSD1, KCTD5, AFAP1L2, ESR1, ABRAXAS1, RNASET2, ADAMTS6, ESYT3, HLA-DRB5, CFAP206, KCNMB2, CCNG2, SLC9A9, CHFR, RPN1, DOCK7, MYO9A, SPANXN1, ZNF83, GOPC, INVS, TPD52, KCNAB1, TP53BP1, CR1L, AXIN1, IQCJ, IQCJ-SCHIP1, COL6A6

Column: 41594_2023_1016_MOESM4_ESM.xlsx-Sheet_1_-_line116PosDistalGenes-LTRs_H3K122ac_DistalGenesHg38
Genes (544): NTN4, GHR, DNAI7, CCER1, WDR49, UGT3A1, TDRD3, HIBCH, ANKRD42, LIMD1, WTIP, CACUL1, PDSS2, PPT1, CDC42BPA, MYO9A, CHRNA6, TTC6, WDR17, MAPK10, TPD52L1, FNIP2, SCRN1, AVL9, PSMD1, PRDM8, IFT74, TBC1D31, SENP7, BNC2, SPANXN3, CERS3, CBS, SPZ1, ZNRF2, AAK1, KRTAP5-7, E2F6, ARHGAP10, PNLIPRP3, AADAC, MPDZ, KCNB2, SAXO1, LOC102724652, PITPNC1, ANO3, RPS6KA2, CCDC88C, POT1, C6orf58, ABRAXAS1, NT5M, CR1L, ENOSF1, DZIP1L, SYNJ2BP, GSN, SCAPER, SMIM8, KCNH8, PGD, GALNT10, WNT16, WWTR1, SH3D19, ZNF444, SLCO1B3, SRGAP2B, ZNF496, ZCRB1, FAM162A, ZC3H6, PLSCR4, GRID1, CAST, CAMK1D, UNKL, CUBN, SCGB2B2, SMARCA4, CDH6, GCNT1, AKR1C2, HERC2, TMC6, CMTM7, FANCA, MRPS28, SYNJ2BP-COX16, WASHC2A, SCYL2, KCNAB1, R3HDM1, MCC, RNASE11, BKGD, FARP1, MTHFD2L, PDE5A, TP53BP1, MPHOSPH10, ARHGEF33, SPANXN1, LMBR1, NUS1, SLC41A2, GLMN, ADCY10, HEBP2, MRAP, ODAD1, COL9A2, TSPEAR, SLC37A2, PIK3C2G, PGPEP1L, SLCO2A1, CHMP5, SPTLC2, LOC102724594, NKAIN2, CDR2, GNG4, SKIC3, ATG5, NGB, SPON1, VPS8, PCDH9, ARMC9, WDR45B, TEX26, NUBP1, PDE4B, ITPR2, SLC22A14, NELL1, UBE4A, SSR1, CAMKK2, NMNAT2, PIP5K1C, NPIPB12, DAPK2, F13B, SMYD3, PYCR2, MTR, THAP4, BOLA2, ACOX3, ACOT2, SULT1A3, PLEKHA6, DAPL1, ZSCAN25, DAB1, OBSCN, SLC22A10, COL22A1, NET1, CFAP20DC, THSD1, CAPS2, LIPA, RNF213, SPATA31C2, GTF3C5, RNASE4, PRDM5, LRRN1, ZNF561, TPD52, CCL26, CCDC15, ACSBG1, LRP5, CDCA7L, KATNBL1, PATJ, KIF27, CNST, BFSP2, COL5A1, RGMA, CFAP44, ART3, IPCEF1, CCNG2, TRMT6, TTC7A, ZNF605, SLX1B, UBAC2, MACF1, CEP104, PPM1L, TPR, CFAP298-TCP10L, ZNF185, MED17, CR1, AOPEP, TFPI, RBBP8, ATP6V1H, DMRTA1, FRRS1, CHFR, IGHMBP2, GGA3, NADSYN1, LMO7, ATL1, ALDH4A1, PLAUR, KHDC1, ZBTB7C, AMBP, TSPAN15, RABGAP1L, UFL1, DNAH14, IQCJ-SCHIP1, SCCPDH, EVC, AFAP1L2, ZNF813, PCGF3, RSU1, SDAD1, MYRFL, TP63, THUMPD2, WWC1, CLNK, KRTAP10-7, XKR9, LRRC7, TRAPPC9, ADIPOR2, TRIO, CYRIB, RASGRF2, SUMF1, STK3, GDAP2, STK24, TRIM22, TXNL4B, ATF7IP, LGSN, HPS5, SERGEF, ATP9A, EHD4, AP5Z1, TMEM108, ZDHHC11, FAM174B, RGS7, TTC28, ADAMTSL3, AFG2A, PIGN, CSF3, SRGAP2C, CTNNA2, CFAP92, MCM10, OXCT1, ROBO2, CIMIP7, RARRES1, CA13, IGF1R, MACROH2A2, ELP3, ADAMTS2, SPTBN2, KCNMB2, TACC1, HNRNPA1L2, HDAC9, ESR1, PARP4, MB21D2, MTOR, ZNF507, FAF1, PHACTR1, NTAQ1, PCSK5, RAB40B, TNIP1, FOCAD, TAFA4, RB1, GARNL3, RHEX, ESYT3, LONP2, PCNX2, MED24, ANKS1B, IRGM, NDUFA12, MAIP1, ZNF74, FBLN1, APIP, ABCA10, ADD2, CYFIP2, ME3, GBP5, PCSK6, DHX37, CELSR1, HLA-DRB5, PRUNE2, UGT2B7, RNASET2, PDSS1, PLEKHG1, C2orf42, GRIK2, EPB42, SLC22A25, SOX7, CADPS2, MED28, GPR39, IQCJ, PTGFRN, MAGI2, ETV7, ADAMTS17, MRPL21, C1QTNF3, GCNT2, MAD1L1, MYLK, HMGCR, LRMDA, LEFTY1, LDAF1, EYS, CCNDBP1, UGT8, GMDS, CXCL13, PLCB1, STK32B, MICAL3, CES3, PTK2, KDM4E, LRP12, PHTF2, KANSL1L, TRIM36, GABRB3, STAB2, SARS2, DCC, CSMD2, MAPK1, MEI4, MET, BRCA1, TSPAN7, BRWD3, CKAP2L, FEZ2, LRRC4C, NT5DC3, EHBP1, AMDHD1, DLG2, ASTN2, SLC9A9, COL6A6, PPP1R3A, EXOC2, ZNF558, ZNF431, CRB1, C16orf54, RADIL, MGAT4C, CHRNB3, MRAP2, SULF1, TCHP, CRMP1, SPANXN4, AK5, EIF2S3, ZNF385B, MYOC, NHSL1, PKD1L2, CYB5A, DYNC1H1, GAK, BRD9, KCTD5, CRYAA, EDARADD, AGPS, HSD17B4, TMC1, KCNN2, FGD4, ERVH48-1, ASZ1, ADAMTS6, AIFM2, CEP85L, DNAH3, ABCC4, MMAA, MINDY4, BCAP29, PLSCR2, SDC2, STXBP5, SLC44A3, CTNNA1, CCDC149, GOLGA5, DENND2A, MYO16, TCP10L, LAYN, SCHIP1, CCDC7, FGF14, ABCG2, LNP1, LTV1, GMPR, SMAD9, JMY, SERPINE2, ACO1, GIT2, PALM2AKAP2, VPS16, VPS13A, FCHSD2, TRIM5, HPR, RNF141, PCSK2, TRANK1, ORC2, WASHC2C, PINX1, MAP4K5, RIN3, C21orf140, ADAMTS20, PEX5, FNDC9, TAF1D, DNMBP, BLMH, MALRD1, U2AF1, FAM184B, CD9, MCTP1, SFMBT2, FAM120C, NMD3, ZDHHC11B, MOK, SORD, CTNND2, COLQ, RPN1, OPRM1, OTOS, MARCHF6, PRPF39, PTPRM, CDC20B, EIF3E, IRAG1, C12orf56, C10orf67, STAU2, DGAT2, CUX1, PLA2G4A, HIPK2, TMTC2, DOCK7, NOL8, AXIN1, ADCY2, ZNF761, GPC5, SPANXN2, ADGB, FMN1, UGGT2, GNAI1, TARS3, KCTD1, SLC36A2, PDE10A, LDHB, TSC22D1, OXR1, PRKN, ADAM19, DCLRE1C, RAPGEF2, RDX, PPIP5K2, AKR1B15, EPG5, COL24A1, WDR4, APOBEC1, NSMCE4A, PPHLN1, ACER3, RASGEF1B, ABCA12, ATP13A4, LDLRAD4, VIPR2, MAP4K3, TM2D3, ARHGEF3, CPNE8, BTLA, ZC2HC1B, SSUH2

Column: 41594_2023_1016_MOESM4_ESM.xlsx-Sheet_1_-_line116PosDistalGenes-LTRs_H3K27ac_DistalGenesHg38
Genes (431): SENP7, DMRTA1, TPD52L1, MSH2, MEI4, MYOF, TRIM13, CADPS2, GULP1, KIF11, POU2F1, TNNI3K, TLE1, PLA2G2F, CDC50A, DLG2, C10orf67, CTSC, CRYAA, DENR, GALNT11, ARHGEF3, PLEKHA6, POMT2, GDAP1, TRIM5, EPB41, FOXN3, COL28A1, ATG5, APOL1, FAM219A, ZNF813, MYOC, TBCA, DYSF, AFG2A, SERINC5, SMAD2, SYNJ2BP, IFI16, FNBP1, ZNF431, DCC, DENND2B, C13orf42, BMPR2, IFT74, RBBP8, GSTP1, PGD, PSMG3, GSE1, VSIG10, DIAPH2, MGAT4C, CFAP46, CACUL1, ABCA12, UFM1, C21orf140, CPNE4, GABRB3, ZSWIM5, ZNF793, SYNJ2BP-COX16, TDRD3, STEAP1B, NUDT4B, GMPR, LEFTY1, ATF7IP, CAND2, PPIP5K2, RASAL2, CCDC7, KCTD5, AMBP, FGD4, TEX26, ZNF644, ARHGAP26, MRPL20, JAKMIP1, H2AC11, PYCR2, ZFP14, NUDT1, SLC30A10, AK7, RYR2, RERE, RALYL, AJAP1, UGT2B7, ST20-MTHFS, POFUT3, RAB3C, TEX14, ETV7, DNAH3, HDAC2, SPANXN3, CAVIN3, MLLT10, H4C2, DISC1, NPIPB12, PNISR, PCDH11X, FMO4, HSPB8, ZNF587B, CEP85L, MFAP5, TYRO3, C7orf57, RIN3, PKD2L1, YPEL3, RAB40B, MYO10, GSG1, ASZ1, KATNBL1, ASTN2, U2AF1, CLNS1A, TRANK1, SGK1, PLPP7, DAB1, TACR1, POLN, SCRN1, SLC9A9, PRB2, JPH1, FBXW11, KIAA1614, ZCRB1, PNMA1, VAV2, ADIPOR2, SYCP1, KHDC1, DTWD2, LRRK1, TP53BP1, MAP4K3, PPHLN1, STXBP6, ZNF483, CP, CTNNA2, KIF5B, TPRG1, GMDS, DTNA, NTN4, PLSCR4, SCGB2B2, TRIM2, APP, PRPF39, CHN1, KCNRG, ZNF561, GCNT2, PPIE, SELENOT, CHN2, RASSF8, H2BC15, AVL9, HIBCH, TPD52, DCAF17, SLC7A6, MSH6, APOBEC1, OLFML3, TNFSF11, EYS, CCDC3, TMEM51, CCL26, ERC2, ELMO1, ATP6V1H, CCDC149, CPA6, UST, FAM24B, CSMD3, MGAT1, PDE10A, AGBL1, PLSCR2, GHR, SLC37A2, ZNF101, ARHGAP24, H2BC11, H4C12, CROCC, RNASET2, MAPK10, C1QTNF3, BOLA2, ADCY10, KLF8, CERS3, ADGRE2, SLC2A3, KLKB1, MTARC2, PDSS2, CLDN11, TXNL4B, RNASE11, SSR1, WWTR1, SORD, CACNA2D3, TRMT9B, TSC22D1, PKN2, TCHP, NCOA3, PRMT8, FXN, TJP2, ZNF589, CR1, DOCK3, DAPL1, STARD7, ABRAXAS1, SNRPN, TACC1, H2AC15, MRAP2, FLT1, ANKRD42, APIP, GC, EPYC, HDAC9, PIK3C2G, CFAP44, RPS6KA2, SERP1, CEP135, ACOT2, TUSC3, ANKS1B, PATJ, VPS26C, FRAS1, ZNF846, NVL, LIPA, GSK3B, H4C8, MYO3B, FAM169A, NBPF12, COL6A6, AFG3L2, ERVH48-1, DNAI7, LOC102724594, TFPI, SDHC, GALNT17, IL17RD, GYG2, RPL29, CDH12, ANXA10, NUDT2, LDAF1, MIDEAS, SLC38A9, FAM174B, C9orf85, DOCK7, HMGCR, CCDC15, CMTM7, KCNH5, PTK2, BFSP2, ZDHHC11, UTRN, PTGER3, STK32A, MRM2, ZNF202, HAVCR1, ZNF93, MARCHF6, WDPCP, LIN7A, CFAP20DC, TRIM22, SDC2, GPR176, ARSD, EP400, ACSBG1, SEMA4D, COMMD1, BNC2, MOK, SLC36A2, FGL1, SPATA9, RGMA, CLEC4C, CAPS2, CBS, IQCF3, PLEKHA5, BCL2L14, METTL8, ZNF664-RFLNA, TBC1D5, IWS1, GIT2, SDK1, GRIK2, STIL, MMS19, FUT8, RAD51B, C2orf42, SGCD, FPGT-TNNI3K, PRDM5, ZSCAN31, MATN2, GAL, RTN4IP1, ITPR2, SLC60A2, WFDC3, SP4, NT5M, PIEZO2, RICTOR, LGSN, NDUFAB1, SH3BP4, XKR9, LOC102724652, ADAMTS6, CYRIB, CHRNA6, ARHGAP10, GGA3, H4C9, AXIN1, ARMC12, DPH6, PLA2G4A, H3C1, VPS8, ZKSCAN3, FAM234B, INVS, SEMA3E, SNX9, AKR1B15, CD9, ADGRL2, CHD2, HYOU1, RPN1, H4C1, CFTR, SLC2A14, DNAH11, TBX6, EIF2S3, ABCG2, CPNE8, KIAA1328, GALK2, SULT1A3, RNGTT, NQO2, ZNF814, SLX1B, IGF2BP2, ARMC9, ODAD1, ZNF587, SLC22A14, MRPS28, PARP16, SH3PXD2B, CFAP92, CA13, IFNLR1, ZNF44, C12orf56, CD48, JMY, SLC37A4, THSD1, RASGEF1B, HPR, PLA2G15, ADD2, SCCPDH, GTF3C5, RHOBTB3, ANKRD18A, TUBB6, SRGAP2B, LRRC4C, TMEM108, MTA3, C4orf50, SSUH2, WDR74, PREX2, DNAJC1, FNIP2

Column: 41594_2023_1016_MOESM4_ESM.xlsx-Sheet_1_-_line116PosDistalGenes-LTRs_Acetylation_negative
Genes (340): STRC, MGAT1, PTCHD1, GPR37, ZNF383, KCNS3, CCDC15, KIAA0513, CCDC191, LOC102724652, TRIM38, NUDT4B, CALN1, PSG8, HAPLN2, SNAP47, GPR12, ZNF717, SGPP2, KLHL4, SIDT1, CREG2, GCSH, MEAK7, TPD52, ZNF69, FAM194C, LRRC75A, ZBP1, DLEC1, QTRT2, ZNF567, CFAP90, RFC3, STYK1, ZNF91, AUH, ZNF208, CD300E, CEACAM5, MAP2K3, ZNF181, NOTCH3, ZNF835, EBF2, C2orf81, RPSA2, LRRN1, TBC1D19, FASTKD3, PRKD1, ZNF626, PCDH9, C11orf97, RDH12, B3GNT6, KCNMB2, ZNF416, NMD3, MISP, ZIK1, ZNF585B, FNDC3A, KDM7A, CCNB1IP1, PRUNE2, MTMR1, SEPTIN11, BEND2, NBPF26, CLEC18B, CTNNA1, CATSPER2, F8, CALCB, PSG11, RGSL1, RBP7, ZNF649, C12orf56, OSGEP, GABRB1, ZNF568, CNKSR3, XG, RHBDD1, C21orf140, TSPEAR, RP1, PNRC2, SLC30A5, ZNF345, OTOA, MAP4K5, EPB41L5, GABRA6, CLTCL1, NBPF12, CLNK, INSYN2B, DUSP9, TSNAX, MRPL17, PDCD6IP, PLCB1, LSAMP, CENPN, CCDC149, ETHE1, ZNF638, ZNF84, SNAP25, PSG2, MAP9, ACSBG2, SLC13A1, PTPRZ1, SHISA9, SPANXN1, ZNF333, ZSWIM5, CDH18, IDNK, SLC13A3, CLCN3, NGEF, OXR1, CHL1, STK38, PYROXD1, FRMPD4, MBD1, RCN1, HPRT1, ERICH2, IFI16, ZNF250, ZNF230, ZSCAN25, SLC22A25, ZNF630, ADGRE3, ALKAL1, ACER3, ATL1, SPACA5B, GGTA1, GUCA2B, RPS3A, SLC35G2, GOPC, CLEC4E, MAGIX, ZNF365, NEK1, ZFP91, ZNF124, ITGAM, FAM153A, F3, LY6K, PIAS1, MIA2, ZNF285, ZNF578, CXXC1, ZMAT3, UBR3, RAB11FIP5, ADGRE1, IGFL4, PRORP, MSRB3, ATP7B, DEFA3, MEGF10, SLFN12L, DPF3, PSG4, ZDHHC11, GABRB3, ZNF701, KCNE4, PTPRM, ANO10, TRPM4, CFAP299, STXBP5, NGLY1, CCT4, ZNF705B, U2AF1, TUSC3, DSCAM, AGBL4, OXSM, RFX2, RERG, DIRAS3, ZNF596, FHOD3, MME, ZNF829, GSTA4, ADAMTSL1, CDKN2A, LCORL, PPIE, MC3R, HCN1, PNPLA8, EGFLAM, TRIM2, SPACA5, CNTNAP4, EFR3B, CCDC7, CRYAA, MAP3K15, ZNF439, SRGAP2B, ACSM3, ZNF791, PDE10A, KLHL13, CAB39L, TTI2, SIKE1, SLC66A2, WDR17, SYNPR, TYRO3, CLEC18C, CBS, TP53RK, SPINDOC, ANGPTL5, ZNF846, SCOC, SNRPN, THOC3, ZNF263, CCNT2, STX3, ZNF575, SLC22A10, HS3ST2, ATMIN, TCL1B, CYP4F8, CYP4Z1, ZNF695, PRDM8, NEUROG1, GOLGA8A, NMNAT3, CIMIP6, SOBP, MYLK, PLAAT3, DCBLD1, TRPC7, JUN, ARB2A, SLC10A4, ZNF878, SYT16, LCE4A, CPNE4, ZNF180, RAD9B, PSMG2, NKAIN3, VCX3B, MAGI1, TENM4, CLSTN2, CNTN1, ZNF563, LOC102724594, SIMC1, NFIA, SLC36A2, ZNF490, ABHD5, ODF2L, PHF20L1, ZNF112, TMEM225B, KCNU1, ZNF841, HS3ST3A1, GZMH, AGBL1, RAD50, ZNF25, TBC1D24, MRPL32, CLNS1A, PIWIL4, SLC1A4, DOCK2, NIPA1, MTR, ZNF385D, CLGN, ZNF813, PRKCB, UNC13B, LOC102725191, TMCC1, ZNF607, DOK6, PIGT, ARMCX3, RHCE, POLD3, MAK16, GNAI1, SUMF1, SPATA31C2, ZNF225, DOCK7, ZFAND2B, CEP126, ZNF790, OR7C1, GPC3, CCSAP, ZNF284, ENPP6, MRPS28, A2ML1, MCHR1, RASSF6, POU6F2, MTRR, TANGO6, PSG9, SRSF10

Column: 41594_2023_1016_MOESM4_ESM.xlsx-Sheet_1_-_line116PosDistalGenes-Alus_H416ac_DistalGenesHg38
Genes (381): CASTOR2, CIT, SCEL, ATG7, USP40, ZHX1-C8orf76, RBM6, TRIM61, URB1, DOCK5, TPST1, PTPN21, TMEM181, TET3, CA13, NPIPB15, SNX29, UNKL, SNW1, SLIRP, FSTL4, STYXL1, FRRS1, PIGH, C21orf140, PEMT, PLEKHH1, ANKRD42, ORC2, NISCH, TTC7B, DZANK1, VPS13B, USP37, MELK, ROR2, LDAH, ZNHIT6, ZER1, NUP98, IFT74, THOC3, TNIP1, NBEAL1, WDR45B, MPC1L, IKBKB, MTMR12, RMC1, IKBKE, TBC1D32, CWC27, SORT1, INSR, PDCD11, LRP4, CEP135, GCFC2, MCM5, CLASP1, EMC8, SLC30A8, MON2, THOC5, VWA2, AFAP1, DOCK4, WWP2, MYH3, DNA2, RFWD3, ACTR6, POR, FAM194C, NUP43, ASAP1, SPTBN1, GDAP2, DGLUCY, TFCP2, INTS9, VAC14, P4HA1, OSBPL9, UNC45A, TTC28, POLE, BPTF, DDX19B, SHLD1, ASCC2, UTP20, INO80, HERC1, UBE4A, RABGEF1, FAH, SENP5, TRRAP, ALDH2, ANXA11, ADAMTS7, ARHGAP35, CCDC174, ESR2, SLC44A3, MYO1E, MTR, CHKA, SRPK2, DNAJC13, RABEP2, ATG13, COPS4, RNF216, PCYT1B, WWC1, FCSK, CELF6, METTL2B, KIF3C, ANKS6, HEATR5B, MAPKAPK5, ADAMTS17, EPG5, DCAF4, HEMK1, PPIL3, NEK1, ADCY7, PPM1D, PALS1, PCNX2, STX3, CAMK1D, CEP192, RCBTB1, MCTP1, DGKD, UGGT1, SIRAL2, VPS13D, IQGAP1, CABIN1, ACAD10, RAPGEF1, NUBP1, THBS4, COQ5, SLC12A6, FN3KRP, EDNRA, SEC16A, PI4KA, LSP1, APOO, DEPDC4, RAB11FIP4, COX14, POC1A, C3orf18, TYW1B, AHSA1, USP54, CRYAA, APLP2, POLQ, UBR3, BBOF1, TECPR2, SLC23A2, RFT1, ZFYVE26, UEVLD, PVRIG, GALM, MYH9, FAM174B, RAD51C, SPTLC2, AKR1B10, TYW1, POLR1A, SPTAN1, MMS19, ZNF142, TOLLIP, EFHC1, EIF2B3, MRPL19, WASHC2C, MIX23, DNM2, AKAP13, PDPR, NUP155, NUP188, USP36, SAFB, FBXO36, HEATR5A, NRCAM, EXOSC10, TTF1, CNOT1, RXYLT1, LRP5, C1QTNF3, NOL10, HERC4, CKAP5, EIPR1, KIF27, SLC25A15, ABRA, NIF3L1, CD1A, PREP, FRMD5, CXorf38, IPPK, SDK2, STARD9, LRRFIP2, FHL2, NQO1, HACD1, PARP4, ERGIC1, NPC1, SPG11, NREP, METTL13, KLHL20, IARS1, SYNE2, SH3BP5, SCRN1, ARID1B, QSOX1, ACAP2, ABCC4, KIF16B, NDC1, NEK4, TTLL1, PDPK1, SMG6, DHX38, SLC33A1, FAM184B, DDX19A, GON4L, PDS5A, ADCK1, STXBP5, ZBED5, FCGBP, FARP1, DHX37, ABRAXAS2, INTS8, U2AF1, ITGA9, MCM6, HDLBP, TNIK, C3orf62, RSU1, HDGFL2, NDUFA12, SNX1, LARP1B, SANBR, RC3H1, MLXIP, PPL, L3MBTL3, DIO1, IDH3A, C8orf44-SGK3, TESK2, MED28, F2, SEC24A, SRGAP2, AGO2, KIAA1549, MFN2, HIPK3, FRMD4B, EDARADD, UBR4, DHTKD1, SPTBN2, C8orf76, UBN1, KIF13A, WDR70, ARFGEF3, TEX2, DDX46, EFL1, RAPGEF6, IPO9, HIPK2, LIAS, CTRB2, C6orf89, SSBP2, USP4, CUL5, KDSR, RPL7L1, BRAP, ANKRD27, NUP160, GSN, TRAIP, FYN, GTF2IRD1, CHPT1, ATP10D, PAQR8, DUSP29, NEBL, GAK, ACSBG1, HEXA, KHDC1, LOC102724594, SLITRK6, LOC102724652, TARBP1, ATP6V0A1, YIPF1, ABCA1, GEMIN5, DIP2B, ZNF185, FGD6, CBS, RBAK-RBAKDN, CCDC93, RAP1GAP2, DUS2, EFR3B, STAG1, THSD4, PHTF2, ETFA, ATP7B, EIF4G3, NECAP2, RADIL, ZNF236, OXR1, SUGT1, GOLM2, CUX1, ACBD5, NCOA7, COG4, OGDH, MRPS35, ZZEF1, CYP20A1, TNPO3, PTPN1, USP13, GLG1, CEP120, OSCP1, MINDY4, PGM2, SAP130, ESYT3, SMPDL3B, ST3GAL1, RUBCN
